Paper: PMC9641620
Source: Rummagene, which extracts columns of genes from supplementary tables. Genes are given as human symbols even where the study used another organism, and not in the table's order.

Column: Table_1.docx-0-Genes
Caption: Cyclin D1, MMP2, MMP9, RAC1, and FAK, and their amplicon sizes are shown in **Supplementary Table S1**  Click here for additional data file
Genes (5): GAPDH, MMP2, MMP9, PCDH9, PTK2
